Paper: PMC10233865
Source: Rummagene, which extracts columns of genes from supplementary tables. Genes are given as human symbols even where the study used another organism, and not in the table's order.

Column: 13020_2023_763_MOESM1_ESM.docx-2-Drug_target
Caption: our research. As shown in Fig. 5, node2vec showed the best performance; that is, 0.9**1**  Additional file1: Table S1. AUROC value of 5 algorithms applied on 9 datasets. Table S2. AP value of 5 algorithms applied on 9 datasets. Table S3. Predicted edges of herbal chemical-drug target. Table S4. Docking results
Genes (39): ACHE, AR, ATP1A2, ATP1B1, CA1, CES2, CHRM5, CSNK2A1, CYP2C18, DRD1, ESR2, FGF2, FGF4, GGT1, GLUL, HDAC8, IDE, IL5, LEF1, MDH2, MME, MTNR1A, NR0B1, NR3C1, ORM2, PARP1, PDE4B, POU2F2, RPS6KA3, RXRA, SLC12A1, SLC22A8, SLC27A2, SLC2A5, SLC9A1, SRD5A2, TAOK1, TRPV3, TTK

Column: 13020_2023_763_MOESM1_ESM.docx-3-Target
Genes (20): ACHE, ATP1A2, ATP1B1, CA1, CES2, CSNK2A1, FGF2, FGF4, GGT1, GLUL, MDH2, MME, MTNR1A, ORM2, PDE4B, RPS6KA3, RXRA, SLC12A1, SLC9A1, TTK

Column: 13020_2023_Article_763.pdf-8-Target
Genes (10): ATP1A2, CA1, CES2, CSNK2A1, FGF2, FGF4, GGT1, MTNR1A, RPS6KA3, SLC9A1
